Paper: PMC13578219
Gene lists read by software from the paper's tables and supplementary files (Rummagene). Names were converted to human gene symbols, whatever the organism studied; row order is not kept.

Column: 41467_2026_76647_MOESM4_ESM.xlsx-Fig_S28-Unnamed_1
Genes (5): GPANK1, BAG6, CLIC1, C6orf47, PRB3
